Paper: PMC7426728
Source: Rummagene, which extracts columns of genes from supplementary tables. Genes are given as human symbols even where the study used another organism, and not in the table's order.

Column: fonc-10-01152.nxml--Hypermethylated_promoter
Caption: Downregulation of specific genes by hypermethylation of their promoters may lead to MDR. **Table 3**  Hypermethylation associated with chemotherapy resistance in cancerTGBIER-αMSH2MGPPSAT1SOCSZNF582NKX6.1DCR1MEIS2miR-26bCCNEI, CCNDBP1, PON3, DDX43, and CHL1TFAP2ECSF3R KCNQ1PDE3ALRP12miR-483-3pGPR56, MT1G, and RASSF1UCHL1OXCT1BRCA1miR-199a-3phMSH2RASSF1ANAGATRIB2miR-490-3pBNIP3 miR-132miR-34amiR-205 and miR-31
Genes (18): BNIP3 BRCA1 CISH CSF3R LRP12 MEIS2 MGP MSH2 NAGA NKX6-1 OXCT1 PDE3A PSAT1 RASSF1 TFAP2E TRIB2 UCHL1 ZNF582

Column: fonc-10-01152.nxml--Hypomethylated_promoter
Genes (23): AGR2 ARL4C BSG CA9 CT45A1 CTCFL EYA2 HES1 IGF2 IL10 MMP7 MT-CO2 MUC4 MUC5AC NSD1 NSUN2 S100A4 SERPINB5 SLC6A12 STK31 TCF3 TFF3 TMPRSS4
